Paper: PMC11021460
Source: Rummagene, which extracts columns of genes from supplementary tables. Genes are given as human symbols even where the study used another organism, and not in the table's order.

Column: 41467_2024_46871_MOESM1_ESM.pdf-6-Unnamed_0
Genes (5): ABCD1 RPE H6PD TKT RPIA
